Paper: PMC11471773
Gene lists read by software from the paper's tables and supplementary files (Rummagene). Names were converted to human gene symbols, whatever the organism studied; row order is not kept.

Column: 41598_2024_74148_MOESM1_ESM.xlsx-ST2-Supplementary_Table_2_Results_of_the_three_Mendelian_randomization
Genes (2462): A1BG ABAT ABCA1 ABCA13 ABCA3 ABCA7 ABCB1 ABCB4 ABCB8 ABCC1 ABCC10 ABCC2 ABCC3 ABCC4 ABCC5 ABCC6 ABCG1 ABCG2 ABHD12 ABHD16A ABI3BP ABL1 ABL2 ACACA ACACB ACE ACKR1 ACKR2 ACKR3 ACLY ACP1 ACP2 ACP3 ACP5 ACP6 ACRBP ACTN1 ACTN4 ACVR1 ACVR1B ACVR1C ACVR2A ACVR2B ACVRL1 ADA ADA2 ADAM10 ADAM12 ADAM17 ADAM23 ADAM28 ADAM8 ADAM9 ADAMDEC1 ADAMTS1 ADAMTS10 ADAMTS13 ADAMTS17 ADAMTS2 ADAMTS4 ADAMTS5 ADAMTS6 ADAMTS8 ADAMTSL4 ADGRE2 ADGRE3 ADGRG1 ADGRG3 ADGRL1 ADH5 ADHFE1 ADK ADM ADM2 ADORA1 ADORA2A ADORA2B ADORA3 ADRA2A ADRB1 ADRB2 AEBP1 AGA AGER AGGF1 AGPAT2 AGRN AGRP AHR AIMP1 AKR1A1 AKR1B1 AKR1C1 AKR1C2 AKR1C3 AKT1 AKT2 AKT3 ALCAM ALDH16A1 ALDH1A1 ALDH1A2 ALDH1B1 ALDH2 ALDH3A2 ALDH3B1 ALDH4A1 ALDH5A1 ALDH6A1 ALDH7A1 ALDH8A1 ALDH9A1 ALOX12 ALOX15 ALOX15B ALOX5 ALOX5AP ALPL AMD1 AMH AMPD3 AMY2B ANG ANGPT1 ANGPT2 ANGPTL6 ANKK1 ANPEP ANTXR2 ANXA1 ANXA2 AOAH AOC1 APAF1 APEX1 APH1A APH1B APOA2 APOBEC3A APOBEC3G APOD APOL1 APOM APP AQP1 ARNT ARSA ARSG ASGR1 ASIC1 ASIC3 ATF1 ATG4B ATG4C ATIC ATM ATP1A4 ATP1B1 ATP1B2 ATP1B3 ATP2A1 ATP2A2 ATP2A3 ATP2B2 ATP2B4 ATP2C1 ATP2C2 ATP7B ATR ATRAID ATRN AURKA AURKB AURKC AXIN2 AXL AZIN1 B2M B4GALT1 BACE1 BACE2 BAD BAMBI BCAT1 BCL2 BCL2A1 BCL2L1 BCL2L2 BCR BGLAP BICD1 BIRC2 BIRC3 BIRC5 BLK BLM BMP1 BMP2K BMP4 BMP6 BMP8A BMP8B BMPR1A BMPR2 BOLA1 BOLA3 BPHL BPI BPNT1 BRAF BRCA1 BRD2 BRD3 BRPF3 BRSK1 BRSK2 BSG BST1 BST2 BTD BTLA BTN3A1 BTN3A2 BTN3A3 BTNL8 C1QA C1QB C1QC C1QTNF6 C2 C3 C4A C4B C4BPA C4BPB C5 C5AR1 C6orf120 C8G CA11 CA13 CA14 CA2 CA4 CA6 CA8 CACNA1A CACNA1C CACNA1D CACNA1E CACNA1H CACNA1I CACNA2D2 CACNA2D3 CACNA2D4 CACNB2 CACNB3 CACNB4 CACNG6 CACNG8 CAD CALCRL CALM1 CALM2 CALM3 CALU CAMK1 CAMK1D CAMK2D CAMK2G CAMK4 CAMKK1 CAMKK2 CAPN1 CAPN2 CAPNS1 CAPZA1 CAPZA2 CARM1 CASP1 CASP2 CASP3 CASP6 CASP7 CASP8 CASP9 CAT CATSPER1 CATSPER2 CBLN3 CBR1 CBR3 CCDC3 CCL2 CCL23 CCL25 CCL28 CCL3 CCL3L3 CCL4 CCL4L1 CCL5 CCL8 CCN2 CCNA1 CCNA2 CCNB1 CCND1 CCND2 CCND3 CCNE1 CCNE2 CCNH CCNT1 CCR1 CCR10 CCR2 CCR3 CCR4 CCR5 CCR6 CCR7 CCR8 CCR9 CCRL2 CD101 CD109 CD14 CD151 CD160 CD164 CD164L2 CD177 CD180 CD1A CD1B CD1C CD1E CD2 CD200 CD200R1 CD207 CD209 CD22 CD226 CD244 CD247 CD27 CD274 CD28 CD300A CD300C CD300E CD300LB CD300LD CD300LF CD302 CD320 CD33 CD34 CD36 CD37 CD38 CD3D CD3E CD3G CD4 CD40 CD44 CD46 CD47 CD48 CD5 CD52 CD53 CD55 CD58 CD59 CD6 CD63 CD68 CD7 CD70 CD72 CD79B CD81 CD82 CD83 CD84 CD86 CD8A CD8B CD9 CD93 CD96 CDA CDC25A CDC25B CDC42 CDC42BPA CDC42BPB CDC42BPG CDC7 CDCP1 CDH1 CDH13 CDH2 CDK10 CDK11A CDK11B CDK12 CDK13 CDK14 CDK15 CDK17 CDK18 CDK19 CDK2 CDK20 CDK3 CDK4 CDK5R1 CDK6 CDK7 CDK8 CDK9 CDKL1 CDKL3 CDKN1A CDNF CEACAM3 CEACAM6 CEL CELA1 CELSR1 CELSR2 CELSR3 CES1 CES2 CES4A CETP CFD CFH CGREF1 CHADL CHEK1 CHEK2 CHGB CHI3L1 CHI3L2 CHID1 CHIT1 CHL1 CHRFAM7A CHRNA10 CHRNA2 CHRNB1 CHRNB2 CHRNE CHST10 CHST11 CHST12 CHST13 CHST2 CHST8 CHSY1 CHUK CILK1 CILP CISD1 CKLF CLCF1 CLCN1 CLCN2 CLCN3 CLEC10A CLEC11A CLEC3B CLK4 CLSTN1 CLU CMKLR1 CNDP1 CNGA1 CNGA4 CNP CNR1 CNR2 CNTNAP3 COCH COL10A1 COL11A2 COL13A1 COL15A1 COL17A1 COL18A1 COL19A1 COL1A1 COL23A1 COL24A1 COL26A1 COL27A1 COL4A1 COL4A2 COL4A3 COL5A1 COL5A2 COL5A3 COL6A1 COL6A2 COL6A3 COL7A1 COL8A2 COL9A2 COL9A3 COLQ COMT COPA COQ8A COQ8B CORIN COXFA4 CPA3 CPA5 CPAMD8 CPM CPQ CPT1A CPT1B CPT2 CPXM1 CR1 CR1L CR2 CRB2 CREG1 CRELD2 CRHR2 CRIM1 CRISP2 CRISP3 CRISPLD2 CRTAM CRTAP CRY2 CSF1 CSF1R CSF2RB CSF3R CSK CSNK1A1 CSNK1A1L CSNK1D CSNK1E CSNK1G1 CSNK1G2 CSNK1G3 CSNK2A1 CSNK2A2 CST3 CST7 CTBS CTDSP1 CTLA4 CTNNB1 CTRC CTSA CTSB CTSC CTSD CTSE CTSF CTSG CTSH CTSK CTSL CTSS CTSW CTSZ CX3CR1 CXCL1 CXCL10 CXCL16 CXCL5 CXCL6 CXCL8 CXCL9 CXCR1 CXCR2 CXCR4 CXCR6 CYB5D2 CYB5R3 CYP11A1 CYP17A1 CYP1B1 CYP21A2 CYP24A1 CYP26B1 CYP27A1 CYP2C8 CYP2D6 CYP2E1 CYP2J2 CYP2R1 CYP2S1 CYP2U1 CYP46A1 CYP4B1 CYP4F12 CYP4F22 CYP4F3 CYP4V2 CYP51A1 CYSLTR2 CYTL1 DAG1 DAGLA DAGLB DAPK1 DAPK2 DAPK3 DBH DCK DCLK2 DCPS DCT DDO DDOST DDR1 DEAF1 DEFA3 DEFA4 DERL1 DGAT1 DGCR6 DHCR7 DHFR DHFR2 DHODH DHRS1 DHRS12 DHRS13 DHRS3 DHRS4 DHRS4L2 DHRS7 DHRS7B DHRS9 DKK2 DKK3 DLD DLK1 DMKN DMPK DNAJB11 DNASE1 DNASE1L3 DNMT1 DNMT3A DNMT3B DNPEP DOT1L DPEP2 DPEP3 DPP4 DPP8 DPP9 DPYD DRAXIN DRD4 DST DSTYK DUSP3 DUT DYRK1A DYRK1B DYRK4 EBPL ECE1 ECM1 ECRG4 EDAR EDEM2 EDN1 EDN3 EEF2 EFEMP2 EFNA1 EFNA5 EFTUD2 EGF EGFL8 EGLN1 EGLN2 EGLN3 EHMT2 EIF2AK1 EIF2AK2 EIF2AK3 EIF2AK4 EIF4A1 EIF4E EIF4H ELANE ELOVL6 EMC10 EMID1 EMILIN2 ENC1 ENDOU ENG ENGASE ENHO ENPP1 ENPP2 ENPP3 ENPP5 ENTPD1 ENTPD6 EP300 EPAS1 EPDR1 EPHA1 EPHA10 EPHA4 EPHB1 EPHB2 EPHB3 EPHB4 EPHB6 EPHX1 EPHX2 EPOR EPX ERAP1 ERBB2 ERBB3 ERBIN ERCC5 EREG ERN1 ERO1A ERP29 ERP44 ESAM ESM1 ESR1 ESR2 ESRRA EVI2B EXTL2 F10 F11R F12 F13A1 F2R F2RL1 F2RL3 F5 F7 FAAH FAM20A FAM20C FAM3B FAM3C FARS2 FAS FASLG FASN FAT4 FBLN2 FBLN5 FBLN7 FBN1 FBN2 FBP1 FCAR FCER1A FCER2 FCGBP FCGR1A FCGR2A FCGR2B FCGR2C FCGR3A FCGR3B FCGRT FCN1 FCRL1 FCRL2 FCRL3 FCRL5 FCRL6 FCRLA FDFT1 FDPS FER FES FFAR2 FFAR3 FFAR4 FGF17 FGF2 FGFBP2 FGFBP3 FGFR1 FGFR2 FGFR4 FGFRL1 FGL2 FGR FKBP11 FKBP15 FKBP1A FKBP1B FKBP2 FKBP4 FKBP7 FKBP9 FKRP FKTN FLRT1 FLT1 FLT3 FLT3LG FLT4 FMO4 FMO5 FN1 FNDC5 FNTA FNTB FOLR2 FOLR3 FOS FPGS FPR1 FPR2 FPR3 FST FSTL1 FSTL3 FSTL4 FUCA1 FUCA2 FURIN FXYD2 FYN FZD3 GAA GABBR1 GABRD GABRR2 GAK GALC GALE GALK1 GALNS GALNT1 GALNT2 GAN GANAB GANC GAPDH GART GAS6 GBA1 GBA2 GCK GCLC GDF10 GDF11 GDF15 GDF7 GDF9 GFER GFM1 GFM2 GFOD2 GFPT1 GGCX GGH GGPS1 GGT1 GGT5 GGT7 GH1 GHRL GIPR GLB1 GLIPR1L1 GLO1 GLP1R GLUL GMNN GNAS GNLY GNPTG GNRH1 GNS GP1BA GP5 GPA33 GPBAR1 GPC1 GPC2 GPD2 GPER1 GPI GPLD1 GPM6A GPNMB GPR132 GPR135 GPR141 GPR146 GPR15 GPR153 GPR160 GPR161 GPR162 GPR17 GPR171 GPR18 GPR183 GPR19 GPR20 GPR25 GPR27 GPR3 GPR35 GPR42 GPR55 GPR65 GPR68 GPR75 GPR83 GPR84 GPR85 GPX1 GPX2 GPX3 GPX4 GPX7 GREM2 GRIK1 GRIK3 GRIK4 GRIN2C GRIN2D GRIN3A GRIN3B GRK3 GRK4 GRK5 GRK6 GRK7 GRM2 GRN GSK3B GSN GSR GSS GSTA4 GSTCD GSTK1 GSTM1 GSTM2 GSTM3 GSTM4 GSTM5 GSTO1 GSTO2 GSTP1 GSTT1 GSTZ1 GUCY1A1 GUCY1B1 GUCY2C GUCY2D GUSB GYPA GYPB GYPC GYPE GZMA GZMB GZMH GZMK GZMM H1-0 H1-2 H1-4 H3-3A H3-3B H3C2 H3C4 H3C6 H4C12 H4C16 H4C5 H4C8 H6PD HABP4 HAGH HAPLN3 HAS3 HBEGF HCAR1 HCAR2 HCAR3 HCK HCN3 HDAC1 HDAC10 HDAC11 HDAC3 HDAC4 HDAC7 HDGF HEBP1 HEXA HFE HGF HIF1A HILPDA HIPK1 HIPK2 HIPK3 HKDC1 HLA-A HLA-B HLA-C HLA-DOB HLA-DPA1 HLA-DPB1 HLA-DQA2 HLA-DRA HLA-DRB1 HLA-DRB5 HLA-G HLCS HMGB1 HMGCR HMOX1 HNMT HNRNPA1 HP HPD HPGD HPGDS HPSE HPX HRAS HRH1 HRH4 HS3ST1 HSD17B1 HSD17B11 HSD17B14 HSD17B3 HSD17B7 HSD3B7 HSP90AA1 HSP90AB1 HSP90B1 HSPA1B HSPA5 HSPB1 HSPG2 HSPH1 HTR3A HTR3B HTR6 HTRA1 HTRA3 HTRA4 HTT HYAL3 IARS1 ICAM1 ICAM2 ICAM3 ICMT ICOS ICOSLG IDE IDO1 IFI30 IFIT1 IFITM1 IFNAR1 IFNAR2 IFNG IFNGR1 IFNGR2 IFNL1 IGF1R IGF2 IGF2R IGFALS IGFBP2 IGFBP3 IGFBP4 IGFBP6 IGFBP7 IGLL1 IGLL5 IGSF11 IGSF8 IK IKBKB IKBKE IL10 IL10RA IL10RB IL11RA IL12A IL12RB1 IL12RB2 IL15 IL15RA IL16 IL17D IL17RA IL17RB IL17RC IL17RE IL18 IL18BP IL18R1 IL18RAP IL1R1 IL1R2 IL1RAP IL1RN IL20RB IL21R IL23A IL24 IL27 IL2RA IL2RB IL32 IL33R IL34 IL4 IL40 IL4I1 IL4R IL6 IL6R IL6ST IL7 IL7R ILK IMPA1 IMPA2 IMPDH1 IMPDH2 IMPG2 INHBB INSL3 INSR IRAK2 IRAK3 IRAK4 ISG15 ITGA1 ITGA10 ITGA2 ITGA3 ITGA4 ITGA5 ITGA6 ITGA7 ITGA9 ITGAD ITGAE ITGAL ITGAM ITGAV ITGAX ITGB1 ITGB2 ITGB3 ITGB5 ITGB7 ITIH2 ITIH3 ITIH4 ITK ITLN1 ITM2B ITPR1 ITPR2 ITPR3 IVNS1ABP JAG1 JAK1 JAK2 JAK3 JAM2 JAM3 JAML JUN KALRN KARS1 KAT2B KBTBD11 KBTBD2 KBTBD7 KBTBD8 KCNA2 KCNA3 KCNA6 KCNB1 KCNC3 KCNC4 KCNE1 KCNG1 KCNG2 KCNH2 KCNH3 KCNH8 KCNJ10 KCNJ11 KCNJ12 KCNJ15 KCNJ2 KCNK13 KCNK17 KCNK5 KCNK6 KCNK7 KCNMA1 KCNN3 KCNN4 KCNQ1 KCNQ4 KCNQ5 KCNS1 KCNT1 KDM1A KDM1B KDM4C KDSR KEAP1 KHK KIF11 KIR2DL1 KIR2DL3 KIR2DL4 KIR2DS4 KIR3DL1 KIR3DL2 KISS1R KL KLF5 KLHL12 KLHL17 KLHL18 KLHL2 KLHL20 KLHL21 KLHL22 KLHL23 KLHL24 KLHL25 KLHL26 KLHL27 KLHL28 KLHL29 KLHL3 KLHL30 KLHL32 KLHL33 KLHL35 KLHL36 KLHL5 KLHL6 KLHL7 KLHL8 KLHL9 KLK1 KLK14 KLKB1 KLRC1 KLRC2 KLRD1 KLRK1 KMO KRT18 KSR1 KYNU L3MBTL1 LACTB LAD1 LAG3 LAIR1 LAIR2 LAMA2 LAMA5 LAMB1 LAMB2 LAMB3 LAMC1 LAMC3 LAMP3 LAP3 LARS1 LATS2 LCAT LCN8 LDHA LDHB LDLR LEAP2 LEFTY1 LEP LEPR LGALS1 LGALS3 LGALS3BP LGALS8 LGALS9 LGMN LGR4 LGR6 LIG1 LILRA1 LILRA2 LILRA3 LILRA4 LILRA5 LILRA6 LILRB1 LILRB2 LILRB4 LILRB5 LIMK1 LIMK2 LINGO2 LIPA LIPC LIPE LIPH LIPM LIPN LMAN1 LMCD1 LMNA LMTK1 LMTK2 LMTK3 LNPEP LOX LOXL2 LOXL3 LPAR1 LPAR2 LPAR3 LPAR5 LPAR6 LPL LRG1 LRP1 LRP8 LRPAP1 LRRC17 LRRC4 LRRC4B LRRK1 LRRK2 LRRN1 LRRN3 LSS LTA LTA4H LTB LTB4R LTB4R2 LTBP2 LTBP3 LTBP4 LTBR LTF LY75 LY86 LY9 LY96 LYG1 LYN LYPD5 LYZ MADCAM1 MAG MAK MAN2B1 MANBA MANF MAP2K1 MAP2K2 MAP2K3 MAP2K4 MAP2K5 MAP3K1 MAP3K10 MAP3K11 MAP3K12 MAP3K13 MAP3K14 MAP3K2 MAP3K20 MAP3K21 MAP3K3 MAP3K4 MAP3K5 MAP3K6 MAP3K7 MAP3K8 MAP3K9 MAP4K1 MAP4K2 MAP4K4 MAP4K5 MAPK1 MAPK11 MAPK12 MAPK13 MAPK14 MAPK3 MAPK6 MAPK7 MAPK8 MAPK9 MAPKAPK2 MAPKAPK3 MAPKAPK5 MARK2 MARK3 MARK4 MASP2 MAST2 MAST3 MAST4 MASTL MATK MATN2 MBNL1 MBTPS1 MC1R MCHR1 MCL1 MCOLN1 MCOLN2 MCOLN3 MDM2 ME1 MELTF MERTK METAP1 METAP2 METRN MFAP1 MFGE8 MFNG MGAM MGAT4A MGLL MGMT MGP MGST1 MGST2 MGST3 MIF MINK1 MINPP1 MITF MKNK1 MKNK2 MLKL MLX MLYCD MME MMEL1 MMP1 MMP11 MMP14 MMP15 MMP17 MMP19 MMP24 MMP25 MMP28 MMP9 MMRN1 MMRN2 MOK MPI MPL MPO MPZ MPZL3 MR1 MRGPRE MS4A1 MSLN MSR1 MST1 MTAP MTOR MUC1 MUC16 MUC4 MUC6 MVD MYDGF MYLK MYLK4 MYO3B NAAA NAALAD2 NAE1 NAGA NAGLU NAMPT NAPSA NAT1 NAXE NBL1 NCAM1 NCEH1 NCOA3 NCOR2 NCR1 NCR3 NCSTN NDFIP1 NECTIN1 NECTIN2 NECTIN3 NEGR1 NEK1 NEK10 NEK11 NEK3 NEK4 NEK6 NEK7 NEK8 NEK9 NELL2 NENF NETO2 NEU1 NFKB1 NFKBIA NGFR NID1 NID2 NIM1K NISCH NKTR NLGN2 NLRP3 NMB NMT1 NMUR1 NOD1 NOD2 NODAL NOG NOS2 NOS3 NOTCH1 NOTCH2 NOTCH4 NPC1 NPPA NPTX2 NQO1 NQO2 NR1D1 NR1D2 NR1H2 NR1H3 NR1I2 NR1I3 NR2C1 NR2C2 NR2F6 NR3C1 NR3C2 NR4A2 NR6A1 NRBP1 NRG1 NRP1 NRXN1 NT5E NTN1 NTNG1 NTSR1 NUAK1 NUAK2 NUCB1 NUCB2 NUP210 NUP62 OAS1 OBSCN OCLN ODC1 OGA OLFM4 OLFML1 OLFML2A OLFML2B OLR1 OMG OPN1SW OPN3 OPRL1 ORM1 ORM2 OVCH1 OVGP1 OXER1 OXSR1 OXTR P2RX1 P2RX4 P2RX5 P2RX6 P2RX7 P2RY1 P2RY12 P2RY13 P2RY14 P2RY2 P2RY6 P3H1 P4HA1 P4HB P4HTM PAK1 PAK2 PAK4 PAK6 PAM PAOX PARM1 PARP1 PARP2 PARP4 PASK PCOLCE PCOLCE2 PCSK5 PCSK6 PCSK7 PCYOX1 PCYOX1L PDCD1 PDCD1LG2 PDCD4 PDE1B PDE2A PDE3B PDE4A PDE4B PDE4D PDE5A PDE6B PDE6C PDE6D PDE6G PDE6H PDE7A PDE7B PDE8A PDE8B PDE9A PDF PDGFA PDGFB PDGFC PDGFD PDIA3 PDIA6 PDK1 PDZD2 PEAK1 PEPD PF4 PF4V1 PGD PGF PGGT1B PGLYRP1 PGLYRP2 PHKG1 PHKG2 PHOSPHO1 PI16 PI3 PIGF PIGK PIGT PIK3C2A PIK3C2B PIK3C3 PIK3CA PIK3CB PIK3CD PIK3CG PIK3IP1 PIK3R1 PIK3R4 PIM1 PIM3 PIN1 PINK1 PIP4K2B PIP4K2C PIP5K1A PIP5K1C PKD2 PKD2L1 PKD2L2 PKN1 PKN3 PLA2G12A PLA2G15 PLA2G2C PLA2G4A PLA2G4B PLA2G6 PLA2G7 PLAA PLAT PLAU PLAUR PLBD1 PLBD2 PLCG2 PLD1 PLD2 PLEK PLGLB1 PLIN2 PLK1 PLK2 PLK3 PLOD1 PLSCR1 PLTP PLXNB1 PLXNC1 PMEL PMP22 PNMT PNP PODN POGLUT1 POLB POLD1 POLE POMC PON2 POR PPARA PPARD PPARG PPAT PPIA PPIB PPID PPIE PPIF PPIG PPIH PPIL1 PPIL2 PPIL3 PPIL6 PPM1B PPME1 PPOX PPP3CA PPP5C PPT1 PPWD1 PRADC1 PRB3 PRCP PREP PRF1 PRG4 PRKAA1 PRKAB1 PRKCA PRKCB PRKCD PRKCE PRKCH PRKCI PRKCQ PRKCSH PRKCZ PRKD1 PRKD2 PRKD3 PRKG1 PRKG2 PRLR PRMT3 PRNP PROC PROCR PROK2 PROS1 PROZ PRP4K PRPF4 PRR29 PRR4 PRRT3 PRSS1 PRSS22 PRSS3 PRSS33 PRSS36 PRSS53 PRTN3 PSAP PSEN1 PSEN2 PSENEN PSMA1 PSMA2 PSMA4 PSMA6 PSMA7 PSMB1 PSMB10 PSMB11 PSMB3 PSMB4 PSMB5 PSMB6 PSMB7 PSMB8 PSMB9 PSMG3 PTAFR PTGDR PTGDR2 PTGDS PTGER2 PTGER4 PTGES PTGFR PTGFRN PTGIR PTGS1 PTGS2 PTH2R PTK2 PTK2B PTK6 PTK7 PTP4A1 PTP4A2 PTPN1 PTPN11 PTPN12 PTPN13 PTPN2 PTPN22 PTPN7 PTPRA PTPRB PTPRC PTPRF PTPRG PTPRJ PTPRN PTPRS PTX3 PVR PXDN PXDNL PYGL QDPR QPCT QSOX1 QSOX2 RAB35 RAD51 RAF1 RAMP1 RAMP3 RANBP2 RARA RARB RARG RASGRP3 RB1 RBBP9 RCE1 RECQL REG4 RELA RELT RET RETN REV3L RGS12 RHCE RHD RIOK1 RIOK2 RIOK3 RIPK1 RIPK2 RIPK3 RIPK4 RLN1 RLN2 RNASE1 RNASE2 RNASE3 RNASE6 RNASEH1 RNASET2 RNLS RNPEP ROCK1 ROCK2 ROR1 ROR2 RORA RORC RPN1 RPN2 RPS6KA1 RPS6KA2 RPS6KA4 RPS6KA5 RPS6KB1 RPS6KB2 RPS6KL1 RRM1 RRM2B RSPO4 RTN3 RTN4 RTN4R RTN4RL1 RXFP2 RXRA RYK RYR1 RYR2 S100A12 S100A13 S100A8 S100A9 S100B S1PR1 S1PR2 S1PR3 S1PR4 S1PR5 SAE1 SAMD1 SARAF SBK1 SCARB1 SCD SCD5 SCG5 SCGB1C1 SCGB3A1 SCGB3A2 SCN2B SCN3A SCN4A SCN5A SCN8A SCN9A SCNN1A SCNN1D SCP2 SCPEP1 SCT SDC2 SDC4 SDR42E1 SECTM1 SELENOP SELENOS SELL SELP SELPLG SEMA3A SEMA3C SEMA4B SEMA4D SEMA6B SEMG1 SENP6 SENP7 SERPINA1 SERPINB1 SERPINB10 SERPINB2 SERPINB6 SERPINB8 SERPINB9 SERPINC1 SERPINE1 SERPINE2 SERPINF1 SERPINF2 SERPING1 SERPINI1 SF3B3 SFN SFRP1 SFRP2 SFRP5 SFTPB SFTPD SGK1 SGK3 SGSH SHISA2 SIAE SIDT2 SIGLEC10 SIGLEC11 SIGLEC12 SIGLEC5 SIGLEC6 SIGLEC7 SIGLEC9 SIGMAR1 SIK1 SIK2 SIK3 SIRPA SIRPB1 SIRPG SIRT1 SIRT2 SIRT3 SLAMF1 SLAMF6 SLAMF7 SLAMF8 SLC10A1 SLC11A2 SLC12A1 SLC12A2 SLC12A3 SLC12A4 SLC12A6 SLC12A7 SLC12A9 SLC15A2 SLC16A1 SLC18A1 SLC18A2 SLC19A1 SLC1A3 SLC1A7 SLC22A1 SLC22A14 SLC22A15 SLC22A16 SLC22A17 SLC22A3 SLC22A31 SLC22A4 SLC22A5 SLC24A1 SLC27A1 SLC27A4 SLC28A3 SLC29A1 SLC29A2 SLC29A3 SLC2A1 SLC2A4 SLC2A5 SLC39A6 SLC3A2 SLC40A1 SLC41A2 SLC44A1 SLC47A1 SLC4A1 SLC5A10 SLC5A11 SLC5A2 SLC5A3 SLC5A6 SLC5A9 SLC67A1 SLC6A12 SLC6A13 SLC6A16 SLC6A19 SLC6A20 SLC6A6 SLC6A9 SLC7A5 SLC7A7 SLC7A8 SLC9A1 SLC9A3 SLCO3A1 SLCO4A1 SLCO4C1 SLCO5A1 SLK SLPI SMAD3 SMC3 SMG1 SMO SMPD1 SMPD2 SMPDL3A SMPDL3B SNAP23 SNAP29 SNCA SNRK SOAT1 SOAT2 SOD1 SOD2 SORD SPACA3 SPARC SPEG SPHK1 SPINK2 SPINT1 SPINT2 SPN SPOCK1 SPOCK2 SPON2 SPP1 SPX SQLE SRC SRD5A1 SRD5A3 SRGN SRM SRPK1 SRPK2 SSR1 SSR2 SSTR3 ST14 ST3GAL1 ST3GAL2 ST3GAL3 ST3GAL4 ST6GAL1 STAT1 STAT3 STAT5A STAT5B STAT6 STIM2 STK10 STK11 STK17A STK17B STK24 STK25 STK3 STK32B STK32C STK33 STK35 STK36 STK38 STK38L STK39 STK4 STK40 STX1A STYK1 SUCNR1 SULT1A1 SULT1A2 SULT1B1 SULT2B1 SUMF1 SV2A SYK TAB1 TAC3 TAC4 TACR2 TAF1A TAFA1 TAOK3 TAPBPL TARS1 TAS1R3 TBK1 TBXA2R TBXAS1 TCN1 TCN2 TDP1 TEC TECTA TEK TERT TESK1 TESK2 TEX101 TEX14 TF TFF3 TFPI TFRC TG TGFA TGFB2 TGFB3 TGFBI TGFBR1 TGFBR2 TGFBR3 TGM1 TGM2 TGM3 THBD THBS1 THBS2 THBS3 THBS4 THNSL2 THRA THRB THSD1 TIE1 TIMP2 TIMP3 TK1 TK2 TKT TLK1 TLR1 TLR10 TLR2 TLR3 TLR4 TLR5 TLR6 TLR9 TM2D1 TM4SF1 TMED1 TMED10 TMED9 TMEM123 TMEM9B TMIGD2 TNF TNFAIP2 TNFAIP6 TNFRSF10A TNFRSF10B TNFRSF10C TNFRSF10D TNFRSF11A TNFRSF13B TNFRSF13C TNFRSF14 TNFRSF17 TNFRSF18 TNFRSF19 TNFRSF1A TNFRSF1B TNFRSF21 TNFRSF25 TNFRSF4 TNFRSF8 TNFRSF9 TNFSF10 TNFSF12 TNFSF13 TNFSF13B TNFSF14 TNFSF4 TNFSF8 TNIK TNK1 TNK2 TNKS TNKS2 TNNC1 TNXB TOP1MT TOP2A TOP2B TOR2A TP53 TPBG TPCN1 TPCN2 TPH1 TPMT TPO TPP1 TPSAB1 TPSD1 TRAP1 TREM1 TRIB3 TRIO TRPC1 TRPC3 TRPC6 TRPM2 TRPM4 TRPM6 TRPM7 TRPV1 TRPV2 TRPV3 TRPV4 TRPV5 TRPV6 TSG101 TSHR TSPEAR TSPO TSSK3 TSSK4 TSSK6 TTBK2 TTK TTL TTN TUB TUBA1A TUBA1B TUBA1C TUBA4A TUBB TUBB1 TUBB2A TUBB2B TUBB4A TUBB6 TUBD1 TUBE1 TUBG2 TUFT1 TULP2 TULP3 TWSG1 TXK TXN TXNDC12 TXNRD1 TXNRD2 TXNRD3 TYK2 TYMP TYMS UBA2 UBA6 UBE2N UCHL1 UCHL3 UGCG UGGT1 UGT2B11 UGT2B17 UGT2B28 UGT8 UHMK1 ULBP2 ULK1 ULK2 ULK3 ULK4 UMPS UPK3A UPP1 UQCC3 USP47 USP7 UTP11 UTS2 UTS2B VAMP1 VAMP2 VAMP8 VASH1 VCAM1 VCAN VCL VCP VDR VEGFA VEGFB VIM VIPR1 VIPR2 VIT VKORC1 VKORC1L1 VMO1 VN1R1 VPREB1 VRK1 VRK2 VSIG2 VSIR VSTM1 VWF WDR1 WDR5 WEE1 WFIKKN1 WNK1 WNK2 WNT10A WNT10B WNT11 WNT16 WNT3 WNT5B WNT7A XBP1 XCL1 XCL2 XCR1 XYLT1 YARS1 YBX1 YES1 YWHAG ZAP70 ZP3

Column: 41598_2024_74148_MOESM1_ESM.xlsx-ST3-Supplementary_Table_3_Results_of_heterogeneity_test; 41598_2024_74148_MOESM1_ESM.xlsx-ST4-Supplementary_Table_4_Results_of_pleiotropy_test
Genes (72): ADGRG3 ADHFE1 ALOX15 ATP1B2 BLK BRSK1 C1QTNF6 CAMK4 CAPNS1 CD52 COQ8A CPT2 CREG1 CRTAP CXCL10 CYP2S1 ENPP2 ERBB3 EREG FDFT1 FGF2 FPR3 GFPT1 GLO1 H4C16 H4C8 HLA-DRA HLA-DRB1 HPGD ICAM2 IFNGR2 IGLL5 IL18R1 KEAP1 KIF11 KLRC1 KLRD1 KSR1 LGR6 LPAR5 LTB LY9 MAP2K5 MAP3K11 NAAA NCSTN NEK3 NRG1 OAS1 PLEK PLSCR1 PRR29 PRRT3 PRSS1 PRSS36 PTPN12 RAMP1 RIOK1 RIPK2 SCN9A SFRP2 SLC22A4 SLC22A5 SLC2A5 STAT5A STK10 TFF3 THBS3 TNFRSF10B TYK2 VKORC1 VMO1

Column: 41598_2024_74148_MOESM1_ESM.xlsx-ST5-Supplementary_Table_5_Results_of_colocalization_analysis
Genes (76): ADGRG3 ADHFE1 ALOX15 APOM ATP1B2 BLK BRSK1 C1QTNF6 CAMK4 CAPNS1 CD52 COQ8A CPT2 CREG1 CRTAP CXCL10 CYP2S1 ENPP2 ERBB3 EREG FDFT1 FGF2 FPR3 GDF10 GFPT1 GLO1 H4C12 H4C16 H4C8 HPGD ICAM2 IFNGR2 IGLL5 IL18R1 IL23A KEAP1 KIF11 KLRC1 KLRD1 KSR1 LGR6 LPAR5 LTB LY9 MAP2K5 MAP3K11 NAAA NCSTN NEK3 NRG1 OAS1 PIP4K2B PLEK PLSCR1 PRR29 PRRT3 PRSS1 PRSS36 PTPN12 RAMP1 RIOK1 RIPK2 SCN9A SFRP2 SLC22A4 SLC22A5 SLC2A5 STAT5A STK10 TFF3 THBS3 TNFRSF10B TYK2 UBE2N VKORC1 VMO1
